Paper: PMC7295248
Source: Rummagene, which extracts columns of genes from supplementary tables. Genes are given as human symbols even where the study used another organism, and not in the table's order.

Column: fvl-2020-0099.nxml-Table_2-Binding_energy_kcal_mol
Caption: were visualized as a heatmap by MeV 4.9.0 based on the results presented in **Table 2**  Docking result of representative compounds toward toll-like receptorsTLR1TLR2TLR3TLR4TLR5TLR6TLR7TLR8TLR9
Genes (9): TLR6 TLR9 TLR2 TLR1 TLR7 TLR5 TLR4 TLR3 TLR8
